Source: Rummagene, which extracts columns of genes from supplementary tables. Genes are given as human symbols even where the study used another organism, and not in the table's order.

Genes (10): GBE1 HK1 HK2 LDHA PDK1 PFKL PPARA PPARG TBP VEGFA
Column: 125_2024_6185_MOESM1_ESM.pdf-0-Gene

Paper: PMC11410918
